Paper: PMC7338886
Source: Rummagene, which extracts columns of genes from supplementary tables. Genes are given as human symbols even where the study used another organism, and not in the table's order.

Column: main.nxml--Gene
Caption: highlights the ability to detect different types of variants, CNVs (Figure 4), and SNPs (**Table 2**)  Summary CNV AnalysisCLCNKBSMN1ANAPC7ADAMTS10X chromosomeSTRADASMN2
Genes (6): ANAPC7, SMN1, SMN2, CLCNKB, STRADA, ADAMTS10

Column: mmc1.xlsx-SuppTable1_VariantsPanel-Supplemental_Table_S1_Overview_of_the_variants_targeted_on_the_custom_next_generation
Caption: Supplemental Table S1
Genes (165): GCDH, CYP21A2, SYNGAP1, MTPAP, CAPN3, CLN6, SPART, PEPD, KRIT1, KCNH2, CREBBP, LONP1, ADAR, ACADM, RB1, P3H1, MMACHC, TUBGCP6, THAP1, TCF20, CACNA1G, ERCC6, ADAMTS10, GLB1, PURA, SETBP1, LRTOMT, CYBB, GALT, NBEAL2, DNAH5, SOX10, HARS1, UGT1A1, MKKS, SLC25A19, NTRK1, TUBB3, FLVCR1, SYNE1, WDR73, YARS1, KCNH7, TNNT1, ATP8B1, SLC25A4, JKAMP, LRP5, LAMA1, LMNA, RAG1, FGFR2, ABCC8, EXT1, BRAT1, HERC2, CHST3, CYP11B2, MVK, IL7R, PYGL, HUWE1, AMN, ALDOB, GJB2, CHRNG, DEPDC5, TNFRSF1A, SERPINA1, EGFR, CRADD, SLC3A1, MECP2, COL1A2, NPRL3, ANGPTL3, MCCC2, EDNRB, ARID1B, TCF4, ANAPC7, SPG21, OTC, HSD3B2, CACNA1C, MYBPC3, SMN2, BCKDHA, MPLKIP, CPAP, PKLR, SNIP1, ZFYVE26, COL18A1, ELP2, BBS1, STRADA, FGFR3, ST3GAL5, TMCO1, CTNNB1, TOR1A, SGCB, PAH, PEX26, CACNA1D, SCN1B, ZMPSTE24, SLC17A5, CYP11B1, F11, SMN1, SMAD4, CHD2, HFE, NPHS1, F5, SLC26A2, EVC, SH3TC2, SMARCB1, SUGCT, CNTNAP2, CHD7, PRKN, CLCNKB, GJC2, SLITRK6, SLCO1B1, CYP24A1, GLDC, SLC6A3, NPHS2, KPTN, MTHFR, COL6A1, SLC7A9, APOB, TJP2, TH, CNGA3, HPD, SOX9, TERT, BAAT, SPTA1, ADA, DNAAF5, WFS1, DSP, SAMHD1, ABCG8, PCCB, ITCH, TSPYL1, ATM, LAMB2, SLC5A1, SHANK3, SLC12A3, OCA2, APOA4, BTD, CFTR, CFP

Column: mmc2.docx-0-Supplemental_Table_S2_Known_variants_in_controls_NA12878_and_NA12877_that_are_in_regions_targeted_by_custom_assay_5
Caption: Supplemental Table S2
Genes (5): HFE, F5, EDNRB, ADAR, SLCO1B1
